Paper: PMC10828024
Source: Rummagene, which extracts columns of genes from supplementary tables. Genes are given as human symbols even where the study used another organism, and not in the table's order.

Column: DataSheet_1.pdf-0-Genesb
Genes (13): TLR4, SLC5A1, FABP1, CLDN2, OCLN, CAT, CLDN3, TJP1, SLC2A2, HMOX1, SOD2, GPX1, SOD1
